Paper: PMC11449483
Gene lists read by software from the paper's tables and supplementary files (Rummagene). Names were converted to human gene symbols, whatever the organism studied; row order is not kept.

Column: elife-95185-supp1.docx-2-Target; elife-95185-supp1.docx-2-Target_1
Genes (27): SMAD5, SMAD7, BMPR1A, BMPR2, ERCC3, SMAD3, BMP2, SMAD4, ID1, BMP4, ACTA2, AFTPH, CTCF, TIMP1, SMAD2, INHBB, SMAD1, SMAD9, INHBA, HPRT1, SMAD6, ID2, GREM1, BMP7, SRSF4, BMPR1B, COL1A1
